Paper: PMC11033280 (part 2 of 5)
Source: Rummagene, which extracts columns of genes from supplementary tables. Genes are given as human symbols even where the study used another organism, and not in the table's order.

Column: 41392_2024_1804_MOESM3_ESM.xlsx-FB-gene
Genes (605): ABCA10, ABCA6, ABCA8, ABCA9, ABI3BP, ABL1, ABTB2, ACSL4, ACSM3, ADAM19, ADAMTS19, ADAMTS2, ADAMTS5, ADAMTSL2, ADAMTSL3, ADCY1, ADCY2, ADD3, ADGRB3, ADGRD1, ADGRL3, ADH1B, ADRA1B, AEBP1, AFAP1, AFF3, AHI1, AKAP12, AKT3, ALDH1A2, ALDH1A3, AMOTL1, AMPH, ANGPT1, ANKRD44, ANKS1B, ANOS1, ANTXR1, ANTXR2, ANXA2, ANXA5, AOX1, APCDD1, APOD, APOE, APP, ARB2A, ARHGAP10, ARHGAP21, ARHGAP22, ARHGAP24, ARHGAP32, ARL15, ARMC9, ARSJ, ASCC3, ASPH, ATP10A, ATP10D, AXL, B4GALT1, BACH2, BCAT1, BCL2, BCL6, BGN, BHLHE40, BICC1, BICD1, BLTP3B, BMERB1, BNC2, BNIP3L, BOC, C1GALT1, C1R, C1RL, C1S, C3, C7, C8orf34, CAB39L, CABLES1, CACHD1, CALU, CARMIL1, CASK, CASTOR2, CATSPERB, CBLB, CBR3, CCDC146, CCDC57, CCDC80, CCN1, CCN2, CD34, CDH11, CDH19, CDK14, CDK8, CDKL1, CELF2, CENPP, CEP126, CEP164, CFD, CFH, CHD9, CHIC2, CHRDL2, CHST7, CHSY3, CLMP, CLSTN2, CMKLR2, CMSS1, CNKSR2, COL12A1, COL15A1, COL1A2, COL24A1, COL28A1, COL3A1, COL4A1, COL4A2, COL4A3, COL4A4, COL5A1, COL5A2, COL5A3, COL6A1, COL6A2, COL6A3, COL6A6, COL8A1, COLEC12, CORO2B, CPQ, CREB3L2, CREB5, CRLF1, CRTC1, CRYBG3, CSTPP1, CTTNBP2, CYBRD1, CYP1B1, CYP27A1, CYP7B1, DCBLD2, DCLK1, DCN, DDAH1, DDHD1, DDR2, DENND1A, DIO2, DNM1, DNMT1, DOCK1, DOCK5, DOK5, DOK6, DPT, DPYD, DPYSL3, DRAM1, DYNC2H1, EBF1, EBF2, EBF3, ECE1, ECHDC2, EDIL3, EEIG2, EFCC1, EFEMP1, EFHD1, EGFR, EGLN3, EGR1, ELF1, ELN, EMP2, ENOX2, EPB41L2, EPHA3, EPHA6, ERRFI1, ESR1, ETHE1, EVC2, EXT1, F2R, FAM107B, FAM110B, FAM114A1, FAM13A, FAM171A1, FAM20C, FAP, FAT4, FAXDC2, FBLN1, FBLN2, FBLN5, FBN1, FBXL7, FBXO17, FBXO42, FGF14, FGF7, FLRT2, FMO2, FN1, FNDC3B, FOXO1, FOXO3, FOXP2, FREM1, FRMD6, FSTL1, FYN, GAB2, GALNT10, GALNT15, GALNT7, GAS7, GASK1B, GFPT2, GFRA1, GHR, GLI2, GLI3, GLIS3, GNA12, GNA14, GPC6, GPM6B, GPR173, GPRC5A, GPX3, GRK5, GSN, GULP1, GXYLT2, HAS2, HEYL, HLCS, HMCN1, HMCN2, HNMT, HS6ST2, HSD17B11, HSPG2, HTR4, HTRA3, ICA1L, IER3, IGF1, IL15RA, IL33, INHBA, INPP4A, INTS6, IRS2, ITGA11, ITGA5, ITGB5, ITGBL1, ITIH5, ITPR1, KAZN, KCNIP1, KCNS3, KCNT2, KCTD8, KHDRBS3, KIAA0040, KIAA0513, KIAA1755, KIF5C, KLHL13, KLHL29, LAMA2, LAMB1, LAMC1, LDLR, LDLRAD3, LGR4, LHFPL2, LIMA1, LIPH, LITAF, LMO4, LMX1B, LOXL1, LPAR1, LPCAT2, LRFN5, LRP1, LRRK1, LRRK2, LRRTM4, LSAMP, LSP1, LTBP1, LTBP2, LTBP4, MAGI2, MAMDC2, MAML2, MAN2A1, MAPK10, MARCHF3, MB21D2, MBP, MCUB, MECOM, MEDAG, MEOX1, MFAP5, MFGE8, MGP, MGST1, MID1, MLXIP, MME, MMP2, MN1, MOB3B, MOXD1, MPZL1, MRC2, MRTFA, MT-ATP6, MT-CO1, MT-CO2, MT-CO3, MT-CYB, MT-ND1, MT-ND3, MT-ND4, MTHFD1L, MTUS1, MUSK, MYCBP2, NAALADL2, NAV1, NAV3, NCAM2, NCOA7, NEGR1, NFE2L2, NFIA, NFIX, NFKBIZ, NID2, NLGN4X, NLGN4Y, NNMT, NOD1, NOTCH2, NOVA1, NOX4, NPAS3, NRK, NTN4, NTRK1, NUMBL, OAF, OPHN1, OSBPL9, OXR1, PAG1, PAPPA, PCDH9, PCNX2, PCOLCE2, PCSK5, PCSK6, PDE1A, PDE3B, PDE5A, PDGFD, PDGFRL, PGAP1, PHF14, PHF3, PHLDB1, PID1, PKD2, PKNOX2, PLA2G2A, PLA2G4A, PLA2G5, PLA2R1, PLAC9, PLAGL1, PLCB1, PLCH1, PLD1, PLEKHA5, PLEKHA6, PLEKHH2, PLOD2, PLSCR4, PLXDC1, PLXDC2, PODN, PPM1B, PRELP, PRICKLE1, PRICKLE2, PRKCA, PRR16, PRRX1, PRRX2, PTBP2, PTBP3, PTGFR, PTGIR, PTGIS, PTN, PTPN13, PTPRD, PTPRS, PTPRT, PXDC1, PXDN, PXK, QSOX1, RAB8B, RAD9A, RADIL, RARRES1, RASA3, RASSF8, RBMS1, RBMS3, REPS1, RERG, RFTN2, RGMA, RGS22, RHOBTB3, RHOJ, RHPN2, RIF1, RND3, RNF144A, RNF24, ROBO1, ROR2, RORA, RRBP1, RSRP1, RTN4, RUFY3, RUNX1, RUNX2, SAMHD1, SASH1, SCARA5, SCCPDH, SCD5, SCN7A, SDC2, SDK1, SEC24D, SEPTIN11, SERINC5, SERPINE1, SERPINE2, SERPINF1, SERPING1, SESN3, SESTD1, SETD7, SGCE, SGIP1, SH3BP5, SH3D19, SH3PXD2B, SKIL, SLC20A1, SLC22A15, SLC24A2, SLC25A13, SLC2A13, SLC35D4, SLC41A2, SLC4A7, SLC9A9, SLIT2, SMAD3, SMC5, SMIM14, SMOC2, SMURF2, SNED1, SNTB1, SNX9, SOBP, SORCS1, SPATA6, SPOCK1, SPON1, SPRED2, SPRY1, SPSB1, SRGAP1, SRPX, SRPX2, SSBP2, SSH2, SSX2IP, ST8SIA1, STAG1, STAMBPL1, STARD9, STEAP4, STK17B, STK3, STON2, SULF1, SUSD1, SVEP1, SYTL4, TANK, TBC1D16, TBX15, TBX18, TBX20, TC2N, TCF4, TCF7L2, TENM1, TENM4, TFPI, TGFB2, TGFBR3, THADA, THBS1, THBS2, TIAM1, TIMP1, TIMP2, TLL2, TLN2, TMEM108, TMEM132C, TMEM135, TMEM144, TMEM45A, TMTC2, TNFAIP6, TNFRSF19, TNXB, TOP6BL, TPCN1, TPRG1, TRERF1, TRIM8, TRIM9, TRPS1, TSHZ2, TSHZ3, TTC28, TTC39C, TTLL7, TULP3, TWIST2, UAP1, UGDH, UGGT2, UNC5C, USP53, USP54, UST, VASH2, VCAN, VGLL3, VIT, VPS13B, WASF3, WBP1L, WDR19, WWOX, WWTR1, XYLT1, ZBTB16, ZBTB20, ZBTB7C, ZCCHC7, ZEB1, ZFP36L2, ZFPM2, ZHX3, ZNF521, ZNF704, ZNF708, ZNF83, ZSWIM4

Column: 41392_2024_1804_MOESM3_ESM.xlsx-Lymphoid-Unnamed_0
Genes (646): ABCA7, ABCC11, ABHD17A, ABHD3, ABI1, ACAP1, ACAP2, ACTB, ACTG1, ACTR2, ACTR3, ADA2, ADAMTS17, ADCY7, ADGRE5, ADGRG5, AGFG2, AGPAT3, AGTPBP1, AHCYL2, AHNAK, AKNA, ANKMY1, ANKRD11, ANKRD12, ANKRD13D, ANKRD28, ANKRD36, ANKRD36C, ANO9, ANXA6, AOAH, APBA2, APBB1IP, APOBEC3G, APOL6, ARAP2, ARHGAP15, ARHGAP30, ARHGAP35, ARHGAP4, ARHGAP45, ARHGDIB, ARHGEF1, ARID1A, ARID2, ARID3B, ARID4B, ARID5A, ARID5B, ARK2N, ARL4C, ARPC2, ARRDC5, ARSG, ASXL2, ATF7IP, ATG16L1, ATG16L2, ATM, ATP11B, ATP2A3, ATP2B1, ATP2B4, ATP8B2, AXIN1, BANP, BAZ1A, BCL11B, BICDL1, BICRAL, BID, BIN2, BRD1, BTG1, BTN3A1, BTN3A2, C12orf75, CAB39, CABIN1, CALM1, CAMK2G, CAMK4, CAP1, CAPZA1, CAPZB, CARD11, CASP8, CASS4, CATSPERG, CBFA2T2, CBFB, CBL, CCDC88B, CCL5, CCM2, CCSER2, CD2, CD226, CD247, CD28, CD37, CD3E, CD3G, CD44, CD47, CD48, CD5, CD53, CD6, CD69, CD7, CD84, CD8A, CD8B, CD96, CDC25B, CDC42SE2, CDYL2, CENPK, CEP128, CEP135, CEP85L, CGAS, CHD3, CHFR, CHST11, CHST12, CLEC2D, CLSTN3, CLYBL, CMTM7, CNN2, CNST, CNTRL, CORO1A, COTL1, CPT1A, CRLF3, CRYBG1, CSGALNACT2, CSK, CSNK1G2, CST7, CTBP1, CTC1, CTCF, CTSC, CYBA, CYLD, CYTH4, CYTIP, DDB2, DEF6, DENND1B, DENND1C, DENND2D, DENND4A, DGKA, DGKD, DGKZ, DIP2A, DIPK1A, DNAJC1, DNAJC5, DNASE1, DNMT3A, DOCK10, DOCK11, DOCK2, DOCK8, DPP4, DTHD1, DTNB, DYNLL1, E2F3, ECT2, EDARADD, EEF1A1, EEIG1, EHD1, EIF4E3, EIPR1, ELOVL6, EMB, EMC10, EML2, EML4, ERAP2, ERBIN, ERICH1, ERN1, EVL, EXOC2, EZH2, FAM117A, FAM78A, FANCA, FCHO1, FCMR, FGD3, FLOT2, FMNL1, FOXN2, FYB1, FYCO1, GABPB1, GAK, GALM, GALNT6, GATA3, GATAD2B, GCC2, GIMAP4, GIT2, GLCCI1, GLG1, GLIPR1, GLIPR2, GLS, GMFG, GMIP, GNAS, GNB5, GNG2, GNLY, GNPTAB, GOLGA8A, GOLGA8B, GPR132, GPR174, GPRIN3, GRAP2, GRB2, GRK6, GSDMB, GZMM, HCLS1, HDAC1, HDAC4, HECA, HELB, HELZ, HERC4, HNRNPH1, HNRNPL, HSH2D, ID2, IFFO2, IGF2R, IKZF1, IKZF2, IKZF3, IL10RA, IL12RB1, IL12RB2, IL17RA, IL18R1, IL18RAP, IL21R, IL27RA, IL2RB, IL32, IL7R, IPCEF1, IQGAP1, IQGAP2, IQSEC1, IRAG2, IRAK2, IRF1, IRF3, ISG20, ITGA4, ITGAL, ITGB2, ITK, JADE2, JAK1, JAK3, JAKMIP1, JAKMIP2, JAML, KANSL1, KAT2B, KCNAB2, KCNQ5, KDM2B, KDM4C, KDM5A, KIF21B, KIF2A, KLF13, KLF6, KLHDC4, KLRG1, KMT2A, KMT2C, KNTC1, KRI1, LAPTM5, LASP1, LAT, LAX1, LBR, LCK, LCP1, LCP2, LDLRAP1, LEPROTL1, LIX1L, LMF1, LNPEP, LPCAT1, LPIN1, LPIN2, LRP8, LSM14A, LTB, LY9, LYST, MAD1L1, MAEA, MAF, MAN1A2, MAN2B2, MAP2K1, MAP2K2, MAP2K6, MAP4K1, MAPK1, MARK2, MATK, MBNL1, MCOLN2, MDFIC2, MEAK7, MECP2, MFHAS1, MIER1, MINK1, MLLT3, MLLT6, MOB3A, MSL2, MVB12B, MYBL1, MYO1F, MYO1G, MYO5A, MYO9B, N4BP1, N4BP2, NABP1, NAP1L4, NBEAL2, NCK2, NCKAP1L, NCOR2, NFATC2IP, NHERF1, NIN, NIPAL3, NKG7, NLRC3, NLRP12, NPC1, NUP210, OGT, OPTN, ORAI1, OSBPL3, OXNAD1, PABIR2, PACS1, PARP12, PARP15, PARP4, PARP8, PARVG, PATL2, PBX4, PBXIP1, PCNX1, PCSK7, PDE4A, PDE4B, PEX14, PFN1, PGGHG, PHF20, PHTF2, PI4KA, PIK3CD, PIK3CG, PIK3IP1, PIK3R5, PILRB, PIP4K2A, PLAC8, PLEKHA2, PLXNC1, POC1B, POU2F2, PPP1R12A, PPP1R2, PPP2R2B, PPP3CA, PPP6R1, PRDM1, PRF1, PRKCB, PRKCQ, PRKCSH, PRKCZ, PRMT2, PRPF38B, PRR12, PRR5L, PRRC2C, PSD4, PSTPIP1, PSTPIP2, PTGDR, PTK2B, PTP4A2, PTPN1, PTPN22, PTPN4, PTPN7, PTPRC, PTPRJ, PUM2, PYHIN1, RAB11FIP1, RAB11FIP4, RAC2, RAI1, RAP1A, RAP1GDS1, RASA1, RASA2, RASAL3, RASGRP1, RASGRP2, RASSF2, RASSF3, RASSF5, RBAK-RBAKDN, RBL1, RBL2, RBM33, RCAN3, RCSD1, RESF1, RGS9, RHBDF2, RHOF, RHOH, RIPOR2, RNASEH2B, RNF138, RNF145, RNF149, RNF157, RNF213, RNF38, RNF4, RPL13, RPS11, RPS16, RPS19, RPS6KA1, RPS6KA3, RPS6KA5, RPS9, RRAS2, RSBN1L, RUNX3, S100A4, SACM1L, SAMD3, SAMD9L, SAMSN1, SARAF, SASH3, SCAMP2, SCML4, SEL1L3, SELPLG, SEMA4D, SENP7, SEPTIN1, SEPTIN6, SETX, SFI1, SFMBT2, SH2B3, SH2D2A, SH2D3A, SH3KBP1, SHISAL2A, SHLD1, SIDT1, SIGIRR, SIK3, SIPA1L3, SKA2, SKAP1, SKI, SLA, SLA2, SLAMF1, SLAMF6, SLAMF7, SLC14A1, SLC25A42, SLC35E2B, SLC38A12, SLC39A10, SLC7A5, SLF1, SLFN12L, SMAP2, SMARCC1, SMCHD1, SMYD3, SNX10, SNX30, SORL1, SP140, SP4, SPOCK2, SPON2, SPPL3, SRGN, SSBP4, STAG2, STAT4, STAT5B, STIM1, STK17A, STK24, STK38, STK39, STK4, STX8, SUB1, SUCLG2, SUN2, SYNRG, SYTL1, SYTL2, SYTL3, TAB2, TAFA1, TAGAP, TAOK3, TAPBP, TBC1D10C, TBC1D31, TBL1X, TBX21, TCF20, TCF7, TCOF1, TENT5C, TES, TGFB1, TGFBR1, TGOLN2, THEMIS, THOC3, TLK1, TMC6, TMC8, TMEM131L, TMEM156, TMEM181, TMPO, TMSB4X, TNFAIP8, TNFSF8, TNIP3, TNK2, TNPO3, TNRC6B, TOX, TPD52, TRABD2A, TRAF1, TRAF3, TRAF3IP3, TRAF5, TRANK1, TRAPPC10, TRAPPC6A, TRAPPC9, TRIM14, TRIM33, TRIM56, TRMT2B, TRPV2, TSEN54, TSPAN32, TTC13, TTC39B, TUT4, TXK, UBASH3A, UBASH3B, UBE2D2, UNC13D, USP20, USP24, UXS1, VASP, VAV1, VOPP1, VPS13C, VTI1A, WDR1, WDR44, WDR82, WIPF1, WWP2, XKR6, XPO1, XPO6, YPEL1, YWHAZ, ZAP70, ZBED4, ZBTB7A, ZFPM1, ZNF101, ZNF107, ZNF236, ZNF267, ZNF276, ZNF33B, ZNF512, ZNF600, ZNF611, ZNF652, ZNF831

Column: 41392_2024_1804_MOESM3_ESM.xlsx-Lymphoid-gene
Genes (836): ABCA7, ABCC1, ABHD17A, ABHD3, ABI1, ACAP1, ACAP2, ACTB, ACTG1, ACTN4, ACTR2, ACTR3, ADA2, ADAM19, ADAMTS17, ADARB1, ADCY7, ADGRE5, ADGRG5, AGFG2, AGPAT3, AGTPBP1, AHCYL2, AHNAK, AKNA, ANK3, ANKMY1, ANKRD11, ANKRD12, ANKRD13D, ANKRD28, ANKRD36, ANKRD36C, ANKRD44, ANO9, ANTXR2, ANXA6, AOAH, APBA2, APBB1IP, APOBEC3G, APOL6, APOLD1, ARAP2, ARB2A, ARHGAP15, ARHGAP25, ARHGAP30, ARHGAP35, ARHGAP4, ARHGAP45, ARHGDIB, ARHGEF1, ARHGEF3, ARID1A, ARID2, ARID3B, ARID4B, ARID5A, ARID5B, ARK2N, ARL4C, ARPC2, ARRDC5, ARSG, ASXL2, ATF7IP, ATF7IP2, ATG16L1, ATG16L2, ATM, ATP10A, ATP11B, ATP2A3, ATP2B1, ATP2B4, ATP8A1, ATP8B2, ATXN1, AXIN1, B2M, B4GALT5, BANP, BAZ1A, BCL11B, BCL2, BCR, BICDL1, BICRAL, BID, BIN2, BRD1, BTG1, BTN3A1, BTN3A2, C12orf75, CAB39, CABIN1, CALM1, CAMK1D, CAMK2G, CAMK4, CAP1, CAPZA1, CAPZB, CARD11, CARD8, CASK, CASP10, CASP8, CASS4, CATSPERB, CATSPERG, CBFA2T2, CBFB, CBL, CCDC69, CCDC88B, CCDC88C, CCL5, CCM2, CCND3, CCSER2, CD2, CD226, CD247, CD28, CD37, CD3E, CD3G, CD44, CD47, CD48, CD5, CD53, CD58, CD6, CD69, CD7, CD84, CD8A, CD8B, CD96, CDC14A, CDC25B, CDC42, CDC42SE2, CDK17, CDK6, CDYL2, CEMIP2, CENPK, CEP128, CEP135, CEP85L, CGAS, CHD3, CHFR, CHST11, CHST12, CLEC2D, CLSTN3, CLYBL, CMIP, CMTM7, CNN2, CNOT6L, CNST, CNTRL, CORO1A, COTL1, CPT1A, CRACR2A, CRLF3, CRYBG1, CSGALNACT2, CSK, CSNK1G2, CST7, CTBP1, CTC1, CTCF, CTSC, CYBA, CYFIP2, CYLD, CYRIB, CYTH1, CYTH4, CYTIP, DDB2, DDHD1, DEF6, DENND1B, DENND1C, DENND2D, DENND4A, DGKA, DGKD, DGKZ, DIAPH1, DIP2A, DIPK1A, DNAJC1, DNAJC5, DNASE1, DNMT1, DNMT3A, DOCK10, DOCK11, DOCK2, DOCK8, DPP4, DTHD1, DTNB, DYNLL1, E2F3, EDARADD, EEF1A1, EEIG1, EHD1, EIF4E3, EIPR1, ELF4, ELMO1, ELOVL6, EMB, EMC10, EML2, EML4, EPB41, ERAP2, ERBIN, ERICH1, ERN1, ETS1, EVL, EXOC2, EZH2, FAM107B, FAM117A, FAM222B, FAM78A, FANCA, FCHO1, FCMR, FGD3, FLI1, FLOT2, FMNL1, FNBP1, FOXN2, FOXN3, FOXO1, FUT8, FYB1, FYCO1, FYN, GABPB1, GAK, GALM, GALNT6, GATA3, GATAD2A, GATAD2B, GCC2, GCH1, GIMAP4, GIT2, GLCCI1, GLG1, GLIPR1, GLIPR2, GLS, GMDS, GMFG, GMIP, GNAI2, GNAS, GNB1, GNB5, GNG2, GNLY, GNPTAB, GOLGA8A, GOLGA8B, GPR132, GPR174, GPRIN3, GRAMD1A, GRAP2, GRB2, GRK6, GSDMB, GZMM, HCLS1, HDAC1, HDAC4, HECA, HELB, HELZ, HERC1, HERC4, HLA-A, HLA-B, HLA-E, HNRNPH1, HNRNPL, HSH2D, ID2, IFFO2, IGF2R, IKBKB, IKZF1, IKZF2, IKZF3, IL10RA, IL12RB1, IL12RB2, IL17RA, IL18R1, IL18RAP, IL21R, IL27RA, IL2RB, IL32, IL7R, INPP4A, INPP4B, INPP5D, IPCEF1, IQGAP1, IQGAP2, IQSEC1, IRAG2, IRAK2, IRF1, IRF3, ISG20, ITGA4, ITGAL, ITGB2, ITK, ITPKB, JADE2, JAK1, JAK3, JAKMIP1, JAKMIP2, JAML, JARID2, JAZF1, KANSL1, KAT2B, KCNAB2, KCNQ5, KDM2B, KDM4C, KDM5A, KIAA0513, KIF21B, KIF2A, KLF12, KLF13, KLF6, KLHDC4, KLRD1, KLRG1, KMT2A, KMT2C, KNTC1, KRI1, LAPTM5, LASP1, LAT, LAX1, LBR, LCK, LCP1, LCP2, LDLRAP1, LEPROTL1, LIX1L, LLGL2, LMF1, LNPEP, LPCAT1, LPIN1, LPIN2, LRBA, LRP8, LSM14A, LSP1, LTB, LY9, LYST, MAD1L1, MAEA, MAF, MAN1A2, MAN2A1, MAN2B2, MAP2K1, MAP2K2, MAP2K6, MAP4K1, MAPK1, MARK2, MATK, MBNL1, MBP, MCOLN2, MCTP2, MCUB, MDFIC, MEAK7, MECP2, MFHAS1, MGAT4A, MIER1, MINK1, MLLT3, MLLT6, MOB3A, MPP7, MSI2, MSL2, MSN, MT-ATP6, MT-CO1, MT-CO2, MT-CO3, MT-CYB, MT-ND1, MT-ND2, MT-ND3, MT-ND4, MT-ND5, MVB12B, MYBL1, MYCBP2, MYH9, MYO1F, MYO1G, MYO5A, MYO9B, N4BP1, N4BP2, NABP1, NAP1L4, NBEAL2, NCK1, NCK2, NCKAP1L, NCOR2, NEDD9, NFATC2, NFATC2IP, NFATC3, NHERF1, NIN, NIPAL3, NKG7, NLRC3, NLRC5, NLRP1, NMT2, NOL4L, NPC1, NUP210, ODF2L, OGT, OPTN, ORAI1, OSBPL3, OXNAD1, P2RY8, PABIR2, PACS1, PAG1, PARP12, PARP15, PARP4, PARP8, PARVG, PATL2, PBX4, PBXIP1, PCED1B, PCNT, PCNX1, PCNX2, PCSK7, PDE3B, PDE4A, PDE4B, PDE7A, PEX14, PFN1, PGGHG, PHACTR2, PHF20, PHTF2, PI4KA, PIEZO1, PIK3CD, PIK3CG, PIK3IP1, PIK3R5, PILRB, PIP4K2A, PITPNC1, PKN1, PLAC8, PLCG1, PLCG2, PLCL2, PLEKHA2, PLXNC1, POC1B, POU2F2, PPP1R12A, PPP1R16B, PPP1R2, PPP2R2B, PPP2R5C, PPP3CA, PPP6R1, PRAG1, PRDM1, PREX1, PRF1, PRKCA, PRKCB, PRKCH, PRKCQ, PRKCSH, PRKCZ, PRKD2, PRKX, PRMT2, PRPF38B, PRR12, PRR5, PRR5L, PRRC2C, PSD4, PSTPIP1, PSTPIP2, PTBP3, PTGDR, PTK2B, PTP4A2, PTPN1, PTPN22, PTPN4, PTPN7, PTPRC, PTPRJ, PUM2, PXN, PYHIN1, RAB11FIP1, RAB11FIP4, RAB27A, RAB8B, RABGAP1L, RAC2, RAI1, RAP1A, RAP1B, RAP1GAP2, RAP1GDS1, RAPGEF1, RASA1, RASA2, RASA3, RASAL3, RASGRP1, RASGRP2, RASSF1, RASSF2, RASSF3, RASSF5, RBAK-RBAKDN, RBL1, RBL2, RBM33, RCAN3, RCSD1, RESF1, RGS9, RHBDF2, RHOA, RHOF, RHOH, RIN3, RIPOR2, RNASEH2B, RNF125, RNF138, RNF145, RNF149, RNF157, RNF213, RNF38, RNF4, RPL13, RPS11, RPS16, RPS19, RPS6KA1, RPS6KA3, RPS6KA5, RPS9, RRAS2, RSBN1L, RSRP1, RUNX1, RUNX2, RUNX3, S100A4, SACM1L, SAMD3, SAMD9L, SAMHD1, SAMSN1, SARAF, SASH3, SCAMP2, SCML4, SEL1L3, SELPLG, SEMA4D, SENP7, SEPTIN1, SEPTIN6, SEPTIN9, SERINC5, SETX, SFI1, SFMBT2, SH2B3, SH2D2A, SH2D3A, SH2D3C, SH3BP2, SH3KBP1, SHISAL2A, SHLD1, SIDT1, SIGIRR, SIK3, SIPA1L1, SIPA1L3, SKA2, SKAP1, SKI, SLA, SLA2, SLAMF1, SLAMF6, SLAMF7, SLC14A1, SLC25A42, SLC35E2B, SLC38A1, SLC39A10, SLC44A2, SLC7A5, SLF1, SLFN12L, SLFN5, SMAP2, SMARCA2, SMARCC1, SMCHD1, SMYD3, SNTB1, SNTB2, SNX10, SNX30, SORL1, SOS1, SP100, SP110, SP140, SP4, SPOCK2, SPON2, SPPL3, SRGN, SRPK2, SSBP4, SSH2, ST3GAL2, ST6GAL1, ST8SIA1, ST8SIA4, STAG2, STAMBPL1, STAT4, STAT5B, STIM1, STIM2, STK10, STK17A, STK17B, STK24, STK38, STK39, STK4, STX8, SUB1, SUCLG2, SUN2, SUSD6, SYNE2, SYNRG, SYTL1, SYTL2, SYTL3, TAB2, TAFA1, TAGAP, TAOK3, TAPBP, TBC1D10C, TBC1D22A, TBC1D31, TBL1X, TBX21, TC2N, TCF20, TCF7, TCOF1, TENT5C, TES, TGFB1, TGFBR1, TGOLN2, THEMIS, THOC3, TLK1, TMC6, TMC8, TMEM131L, TMEM156, TMEM181, TMPO, TMSB10, TMSB4X, TNFAIP8, TNFRSF10A, TNFRSF1B, TNFSF8, TNIK, TNIP3, TNK2, TNPO3, TNRC6B, TOP6BL, TOX, TPD52, TPM4, TPST2, TRABD2A, TRAF1, TRAF3, TRAF3IP3, TRAF5, TRANK1, TRAPPC10, TRAPPC6A, TRAPPC9, TRERF1, TRIM14, TRIM33, TRIM56, TRMT2B, TRPV2, TSEN54, TSPAN14, TSPAN32, TSPAN5, TTC13, TTC39B, TTC39C, TUT4, TXK, UBAC2, UBASH3A, UBASH3B, UBE2D2, UNC13D, USP20, USP24, UTRN, UXS1, VASP, VAV1, VAV3, VOPP1, VPS13C, VTI1A, WDR1, WDR44, WDR82, WIPF1, WWP2, XKR6, XPO1, XPO6, XYLT1, YPEL1, YWHAZ, ZAP70, ZBED4, ZBTB7A, ZC3HAV1, ZDHHC20, ZFP36L2, ZFPM1, ZFYVE28, ZMYND8, ZNF101, ZNF107, ZNF236, ZNF267, ZNF276, ZNF33B, ZNF512, ZNF600, ZNF611, ZNF652, ZNF831

Column: 41392_2024_1804_MOESM3_ESM.xlsx-Myeloid-Unnamed_0
Genes (537): ABAT, ABCC12, ABHD12, ABHD6, ACSL1, ADAM28, ADAM9, ADAMTS18, ADAP2, ADGRE2, ADPGK, AFF1, AGAP3, AGFG1, AGO4, AGPAT4, AHNAK2, AKAP10, AKR1A1, ALCAM, ALDH1A1, ALOX15B, ALOX5, AMPD3, ANKFY1, ANP32A, AP1B1, AP2A2, AP2S1, AP3D1, APBA1, APLP2, APPL2, ARAP1, ARHGAP18, ARHGEF10L, ARHGEF2, ARID3A, ARID4A, ARL8B, ARMC2, ARPC3, ARRB2, ARRDC2, ARSB, ATF6, ATG4C, ATG7, ATP6V0A1, ATP6V0D1, ATP6V1C1, ATP8B4, ATRN, BACH1, BCL2L12, BLNK, BLVRA, BLVRB, BMP2K, BRI3, BTF3L4, BTK, C1QA, C1QB, C2CD5, C3AR1, C5AR1, C5AR2, C6orf62, C9, CAMKK1, CARM1, CCDC170, CCDC88A, CD14, CD163, CD163L1, CD200R1, CD300A, CD4, CD86, CDCP1, CDK19, CELF1, CEP170, CERT1, CHID1, CHKA, CLCN7, CLEC7A, CLTA, CLTC, CMKLR1, COLGALT1, CORO1C, CPM, CPPED1, CR1, CREBL2, CREG1, CRYL1, CSF1R, CSF2RA, CSF3R, CSGALNACT1, CTSB, CTSH, CTSL, CTSS, CTSZ, CYRIA, DAAM2, DAGLB, DCAF12, DCP2, DDX60L, DENND4B, DERA, DHX34, DIP2B, DMXL2, DNAAF9, DNAJC13, DOK3, DOP1B, DPEP2, DRAM2, DTNBP1, DTX2, EAF2, EDA, EEF2K, EIF4G3, ELL, EMILIN2, EPB41L1, EPB41L3, EPS15, ETV5, EYA2, F13A1, FAH, FAM111A, FAM117B, FAM20A, FARP1, FBXO11, FCGR2A, FCGR2B, FCGRT, FCHO2, FERMT3, FGD2, FGD4, FGF13, FGR, FIG4, FKBP15, FMN1, FPR1, FPR3, FTCDNL1, FTH1, FUCA1, GAS2L3, GAS6, GCLC, GCNT1, GFRA2, GK, GLB1, GLUL, GNA13, GNA15, GNPTG, GNS, GPATCH2L, GPR137B, GPR155, GPR34, GRK2, GRK3, GRN, GSAP, HAVCR2, HBEGF, HCK, HEATR3, HECTD2, HECTD4, HERPUD1, HIF1A, HMOX1, HPGDS, HPN, HRH2, HS1BP3, HS3ST2, HSD17B14, HSPBAP1, HTR7, HTT, IFNGR2, IGSF21, IL13RA1, IL18, IL2RA, IL6R, IL7, IPMK, ITGAM, IVNS1ABP, JAK2, JDP2, KATNAL2, KCNE1, KCNJ5, KCNK6, KCNMA1, KDM2A, KHDRBS2, KIAA0930, KLHL21, KLRC4-KLRK1, KYNU, L3MBTL4, LAIR1, LAP3, LARP4B, LAT2, LGMN, LILRB3, LILRB4, LILRB5, LIMD1, LMNA, LOXL3, LPAR5, LPAR6, LRP11, LRRC25, LRRC37B, LST1, LY86, LY96, LYN, LYVE1, MACROH2A1, MAF1, MAFB, MAML3, MAN1A1, MAN2B1, MANBA, MAP3K12, MAP3K3, MAP3K8, MARCHF1, MARCHF2, MARCO, MARS1, MCOLN1, ME1, ME2, MERTK, METTL9, MFSD1, MGAT1, MGAT5, MILR1, MKNK1, MOB1B, MPPED2, MRC1, MS4A14, MS4A4A, MS4A4E, MS4A6A, MSR1, MXD1, MYO7A, NAIP, NAMPT, NBPF14, NBPF19, NCF1, NCF2, NCF4, NCOA4, NEK2, NEK6, NEURL2, NFAM1, NFKBID, NHSL1, NINJ1, NLN, NLRP3, NPIPB4, NPIPB5, NPL, NUDT16, NUFIP2, OAS1, OGFRL1, OPHN1, OSBPL11, OSBPL1A, OSTF1, OTULINL, P2RX4, P2RX7, P2RY12, P2RY14, P2RY6, PACS2, PACSIN2, PAK2, PARP10, PBRM1, PDGFC, PDPK1, PDXK, PEPD, PES1, PFKFB3, PFKFB4, PGK1, PGPEP1, PGS1, PHAF1, PIAS2, PIGX, PIK3AP1, PILRA, PLA2G15, PLAUR, PLB1, PLD3, PLEK, PLEKHO1, PLTP, PMP22, PNKD, PPARD, PPFIA1, PPFIBP2, PPP1R21, PRG3, PRKCB, PRKCD, PSAP, PSEN1, PTAFR, PTPN18, PTPN2, PTPRE, PTPRO, PYGL, QTMAN, RAB10, RAB1A, RAB20, RAB39A, RAB7A, RAP2B, RASGEF1B, RASSF4, RBM4, RBM47, RBPJ, RCAN1, RCN3, RCOR1, REL, RENBP, RFX2, RGL1, RGS10, RNASE1, RNF13, RNF130, RNF135, ROCK1, RREB1, RTN1, RTN3, RUBCNL, RXRA, RYR1, SAT1, SCARB1, SCN9A, SDC3, SDCBP, SDCCAG8, SELENOP, SERTAD2, SETDB2, SGK3, SGMS1, SGPP1, SH3BGRL, SH3GL1, SH3TC1, SHMT1, SHTN1, SIGLEC1, SIGLEC9, SIRPA, SIRPB2, SLA, SLC11A1, SLC11A2, SLC12A7, SLC15A3, SLC16A10, SLC18B1, SLC2A9, SLC31A2, SLC36A1, SLC38A6, SLC39A11, SLC40A1, SLC43A2, SLC4A8, SLC67A1, SLC7A7, SLC7A8, SLC8B1, SLCO2B1, SNCA, SND1, SNX13, SNX2, SNX24, SNX27, SNX29, SNX6, SOAT1, SPATS2L, SPI1, SPIDR, SPRED1, SPTLC2, SRGAP2B, SRGAP2C, STAB1, STARD13, STAT2, STX7, SUFU, SUMF1, SV2B, SYK, SYNE3, SYNJ1, SYT1, TATDN3, TBC1D12, TBC1D14, TBC1D2, TBC1D2B, TBC1D5, TBXAS1, TCF12, TCP11L1, TEC, TESK2, TET2, TET3, TFCP2L1, TFEC, TFRC, TGFBI, THEMIS2, THRB, TLE4, TLR1, TLR2, TLR5, TM6SF1, TMCC1, TMEM106A, TMEM150B, TMEM51, TNFAIP2, TNFRSF11A, TNFRSF14, TNFRSF1A, TNRC18, TNS3, TPD52L2, TPM3, TPP1, TRIM38, TRIP4, TRPM2, TRPV4, TSPAN4, TTC7A, TTL, TTYH3, TUT7, TYMP, TYROBP, UNC93B1, USP32, USP36, USP4, VAC14, VMP1, VPS41, VSIG4, WASHC2A, WASHC2C, WASHC4, WDFY2, WDFY3, WDFY4, WDR26, WDR37, WDR49, WDR81, WLS, WWP1, ZC3H12D, ZC3H3, ZEB2, ZFP36L1, ZFYVE26, ZNF33A, ZNF609, ZNF627, ZNF710, ZNF846, ZP3

Column: 41392_2024_1804_MOESM3_ESM.xlsx-Myeloid-gene
Genes (902): ABAT, ABCA1, ABCC1, ABHD12, ABHD3, ABHD6, ABR, ACAP2, ACER3, ACSL1, ACTR2, ADA2, ADAM28, ADAM9, ADAMTS2, ADAP2, ADCY7, ADGRE2, ADGRE5, ADGRG6, ADPGK, AFF1, AFF3, AGAP3, AGFG1, AGO4, AGPAT4, AGTPBP1, AHNAK, AKAP10, AKR1A1, ALCAM, ALDH1A1, ALOX15B, ALOX5, AMPD3, ANKFY1, ANKRD12, ANKRD13D, ANKS1A, ANP32A, ANPEP, ANXA4, AOAH, AP1B1, AP2A2, AP2S1, AP3D1, APBA1, APBB1IP, APLP2, APPL2, ARAP1, ARAP2, ARHGAP15, ARHGAP18, ARHGAP22, ARHGAP24, ARHGAP25, ARHGAP26, ARHGAP30, ARHGAP4, ARHGAP45, ARHGEF10L, ARHGEF2, ARID3A, ARID4A, ARL8B, ARMC2, ARPC2, ARPC3, ARRB1, ARRB2, ARRDC2, ARRDC5, ARSB, ASAH1, ASXL2, ATF6, ATG4C, ATG7, ATM, ATP2B1, ATP6V0A1, ATP6V0D1, ATP6V1C1, ATP8B4, ATRN, AXL, BACH1, BAIAP2, BAZ1A, BCAT1, BCL2L1, BID, BIN2, BLNK, BLVRA, BLVRB, BMP2K, BNIP3L, BRI3, BTF3L4, BTK, C1QA, C1QB, C2CD5, C3AR1, C5AR1, C5AR2, C6orf62, C9, CAB39, CABLES1, CAMK1D, CAMKK1, CAP1, CAPZB, CARD8, CARM1, CASS4, CBL, CCDC141, CCDC170, CCDC88A, CCM2, CCND3, CD14, CD163, CD163L1, CD200R1, CD300A, CD4, CD44, CD53, CD74, CD84, CD86, CD99, CDC42SE2, CDCP1, CDK19, CDYL2, CELF1, CELF2, CEMIP2, CENPP, CEP170, CERS6, CERT1, CHFR, CHID1, CHKA, CHST11, CHST15, CIITA, CLCN7, CLEC7A, CLIC2, CLTA, CLTC, CMIP, CMKLR1, CMTM7, CNTRL, COLEC12, COLGALT1, CORO1C, COTL1, CPM, CPNE2, CPNE8, CPPED1, CPVL, CR1, CREBL2, CREG1, CRLF3, CRTC1, CRYL1, CSF1R, CSF2RA, CSF3R, CSGALNACT1, CSGALNACT2, CTBP2, CTSB, CTSC, CTSH, CTSL, CTSS, CTSZ, CTTNBP2, CTTNBP2NL, CYBA, CYFIP1, CYRIA, CYRIB, CYTH1, CYTH4, CYTIP, DAAM2, DAGLB, DAPK1, DCAF12, DCP2, DDX60L, DENND1A, DENND3, DENND4B, DENND4C, DEPTOR, DERA, DHX34, DIP2B, DISC1, DMXL2, DNAAF9, DNAJC13, DNAJC5, DNM1, DNM2, DNMT3A, DOCK10, DOCK11, DOCK2, DOCK4, DOCK8, DOK3, DOP1B, DPEP2, DPYD, DRAM1, DRAM2, DTNA, DTNB, DTNBP1, DTX2, E2F3, EAF2, EDA, EEF2K, EEIG2, EHD4, EIF4G3, ELL, ELMO1, EMB, EMILIN2, ENTPD1, EPB41L1, EPB41L3, EPS15, EPSTI1, ERICH1, ESR1, ETV5, ETV6, EYA2, F13A1, FAH, FAM111A, FAM117B, FAM20A, FAR2, FARP1, FBXO11, FCGR2A, FCGR2B, FCGRT, FCHO2, FCHSD2, FERMT3, FGD2, FGD3, FGD4, FGF13, FGR, FIG4, FKBP15, FKBP5, FLI1, FLVCR2, FMN1, FMNL1, FMNL2, FNBP1, FOXN2, FOXN3, FOXP1, FPR1, FPR3, FRMD4A, FRMD4B, FTCDNL1, FTH1, FUCA1, FYB1, GAB2, GALM, GAS2L3, GAS6, GAS7, GCLC, GCNT1, GFRA2, GIT2, GK, GLB1, GLIPR2, GLUL, GMFG, GMIP, GNA13, GNA15, GNAI2, GNAQ, GNB1, GNG2, GNPTG, GNS, GPATCH2L, GPNMB, GPR132, GPR137B, GPR155, GPR34, GRB2, GRK2, GRK3, GRN, GSAP, GYPC, HAVCR2, HBEGF, HCK, HCLS1, HDAC9, HEATR3, HECTD2, HECTD4, HELZ, HERPUD1, HIF1A, HMOX1, HNMT, HPCAL1, HPGDS, HPN, HRH1, HRH2, HS1BP3, HS3ST2, HSD17B14, HSPBAP1, HTR7, HTT, ICAM1, IFNGR2, IGF2R, IGSF21, IKBKB, IKZF1, IL10RA, IL13RA1, IL17RA, IL18, IL2RA, IL4R, IL6R, IL7, INPP5D, IPMK, IQGAP1, IQGAP2, IQSEC1, IRAG2, IRAK3, ITGA4, ITGAM, ITGB2, ITGB5, ITPR2, ITSN1, ITSN2, IVNS1ABP, JAK2, JAK3, JARID2, JDP2, KATNAL2, KCNAB2, KCNE1, KCNJ5, KCNK6, KCNMA1, KCNQ1, KDM2A, KDM2B, KHDRBS2, KIAA0930, KIF13B, KLF6, KLHL2, KLHL6, KLRC4-KLRK1, KYNU, L3MBTL4, LAIR1, LAP3, LAPTM5, LARP4B, LAT2, LCP1, LCP2, LDLRAD4, LGMN, LILRB3, LILRB4, LILRB5, LIMD1, LIMK2, LITAF, LMNA, LOXL3, LPAR5, LPAR6, LPIN2, LRMDA, LRP1, LRRC25, LRRC37B, LRRK1, LSAMP, LST1, LY86, LY96, LYN, LYST, LYVE1, MACROH2A1, MAD1L1, MAF, MAFB, MAMDC2, MAML3, MAN1A1, MAN2B1, MANBA, MAP2K1, MAP3K1, MAP3K3, MAP3K8, MARCHF1, MARCHF2, MARCO, MBP, MCOLN1, MCTP1, ME1, ME2, MEF2C, MEGF9, MERTK, METTL9, MFHAS1, MFSD1, MGAT1, MGAT4A, MGAT5, MILR1, MITF, MKNK1, MLKL, MLXIP, MOB1B, MOB3A, MOB3B, MPPED2, MRC1, MROH1, MS4A14, MS4A4A, MS4A4E, MS4A6A, MSR1, MT-CO1, MTSS1, MVB12B, MXD1, MYO1E, MYO1F, MYO5A, MYO7A, MYO9B, N4BP1, NABP1, NAIP, NAMPT, NAV2, NBPF14, NBPF19, NCF1, NCF2, NCF4, NCKAP1L, NCOA3, NCOA4, NEK6, NEURL2, NFAM1, NFATC2, NFE2L2, NFKBID, NHSL1, NINJ1, NLK, NLN, NLRP3, NOTCH2, NPIPB4, NPIPB5, NPL, NRP2, NUDT16, NUFIP2, NUMB, OAS1, OGFRL1, OSBPL11, OSBPL1A, OSBPL3, OSTF1, OTULINL, P2RX4, P2RX7, P2RY12, P2RY14, P2RY6, P2RY8, PACS2, PACSIN2, PAK2, PALD1, PAPSS2, PARP10, PARP4, PARP8, PARVB, PARVG, PBRM1, PCNX1, PDE4A, PDE4B, PDE4D, PDGFB, PDGFC, PDPK1, PDXK, PECAM1, PELI1, PEPD, PES1, PFKFB3, PFKFB4, PGK1, PGPEP1, PGS1, PHAF1, PHF20, PHTF2, PI4KA, PIAS1, PIAS2, PICALM, PIEZO1, PIGX, PIK3AP1, PIK3CD, PIK3IP1, PIK3R5, PILRA, PIP4K2A, PLA2G15, PLAUR, PLB1, PLCG2, PLD3, PLEK, PLEKHA2, PLEKHO1, PLTP, PLXDC2, PLXNC1, PLXND1, PMP22, PNKD, POU2F2, PPARD, PPFIA1, PPFIBP2, PPP1R21, PREX1, PRKAG2, PRKCB, PRKCD, PRMT2, PRPF38B, PRR5, PSAP, PSEN1, PSTPIP1, PSTPIP2, PTAFR, PTK2B, PTPN18, PTPN2, PTPRC, PTPRE, PTPRJ, PTPRO, PYGL, QTMAN, RAB10, RAB11FIP1, RAB1A, RAB20, RAB31, RAB39A, RAB7A, RAP2B, RAPH1, RASA1, RASA2, RASGEF1B, RASSF1, RASSF2, RASSF3, RASSF4, RBM47, RBPJ, RCAN1, RCN3, RCOR1, RCSD1, REL, RELL1, RENBP, RFX2, RGL1, RGS10, RHBDF2, RHOA, RIN3, RNASE1, RNASEH2B, RNF13, RNF130, RNF135, RNF144B, RNF145, RNF149, RNF213, ROCK1, RPH3AL, RPS6KA1, RPS6KA2, RREB1, RTN1, RTN3, RUBCNL, RUNX1, RXRA, RYR1, SAMHD1, SAMSN1, SAT1, SCAMP2, SCARB1, SCN9A, SDC3, SDCBP, SDCCAG8, SELENOP, SERTAD2, SETDB2, SETX, SFMBT2, SGK3, SGMS1, SGPP1, SH2B3, SH3BGRL, SH3BP2, SH3BP5, SH3GL1, SH3PXD2B, SH3TC1, SHMT1, SHTN1, SIGLEC1, SIGLEC9, SIPA1L1, SIPA1L3, SIRPA, SIRPB2, SKAP2, SLA, SLC11A1, SLC11A2, SLC12A7, SLC15A3, SLC16A10, SLC18B1, SLC1A3, SLC22A23, SLC2A3, SLC2A9, SLC31A2, SLC36A1, SLC38A6, SLC39A11, SLC40A1, SLC43A2, SLC45A4, SLC4A8, SLC67A1, SLC6A6, SLC7A7, SLC7A8, SLC8B1, SLC9A9, SLCO2B1, SMAP2, SNCA, SND1, SNX10, SNX13, SNX2, SNX24, SNX27, SNX29, SNX30, SNX6, SNX8, SOAT1, SORBS3, SP100, SPATS2L, SPI1, SPIDR, SPPL3, SPRED1, SPTLC2, SRGAP1, SRGAP2, SRGAP2B, SRGAP2C, SRGN, SRPK2, SSH2, ST6GAL1, ST8SIA4, STAB1, STARD13, STAT2, STIM1, STK10, STK17B, STK4, STX7, STX8, SUFU, SUMF1, SUSD1, SUSD6, SV2B, SYK, SYNE3, SYNJ1, SYT1, TAB2, TANC2, TAOK3, TATDN3, TBC1D12, TBC1D14, TBC1D16, TBC1D2, TBC1D22A, TBC1D2B, TBC1D5, TBC1D9, TBXAS1, TCF12, TCN2, TCP11L1, TDRD10, TEC, TESK2, TET2, TET3, TFCP2L1, TFEC, TFRC, TGFB1, TGFBI, TGFBR1, THEMIS2, THRB, TIMP2, TLE4, TLR1, TLR2, TLR5, TM6SF1, TMC8, TMCC1, TMCC3, TMEM106A, TMEM150B, TMEM51, TNFAIP2, TNFAIP8, TNFRSF11A, TNFRSF14, TNFRSF1A, TNFRSF1B, TNFSF8, TNK2, TNRC18, TNS3, TPD52L2, TPK1, TPM3, TPP1, TPST2, TRANK1, TRAPPC9, TRIM14, TRIM38, TRIP4, TRPM2, TRPS1, TRPV4, TSHZ3, TSPAN14, TSPAN4, TTC7A, TTL, TTYH3, TUT7, TXK, TYMP, TYROBP, UBASH3B, UNC93B1, USP32, USP36, USP4, VAC14, VAV1, VAV3, VMP1, VOPP1, VPS13C, VPS41, VSIG4, WASF2, WASHC2A, WASHC2C, WASHC4, WDFY2, WDFY3, WDFY4, WDR26, WDR37, WDR49, WDR81, WIPF1, WLS, WNT2B, WWP1, WWP2, XKR6, ZC3H12D, ZC3H3, ZC3HAV1, ZCCHC2, ZDHHC14, ZEB2, ZFP36L1, ZFP36L2, ZFYVE26, ZMIZ1, ZNF33A, ZNF609, ZNF627, ZNF710, ZNF846, ZP3, ZSWIM6
